Paper: PMC10212768
Source: Rummagene, which extracts columns of genes from supplementary tables. Genes are given as human symbols even where the study used another organism, and not in the table's order.

Column: 43018_2023_544_MOESM2_ESM.xlsx-S2-Cytokines-Cytokine
Caption: combined with data-independent acquisition (DIA)-sliding window of all theoretical mass spectra (SWATH) proteotyping53 (Fig. **1**)  Supplementary Tables 1–10. Table titles and legends are contained within the file
Genes (44): CCL19 CCL2 CCL20 CCL27 CCL5 CCL7 CNTF CXCL13 CXCL16 CXCL8 CXCL9 FST HGF ICAM1 IFNA2 IFNG IL10 IL13 IL15 IL16 IL17A IL17F IL18 IL20 IL22 IL4 IL5 IL6 IL7 IL9 KITLG MMP1 MMP13 MMP2 MMP7 NGF NRG1 PROK1 S100A8 TNF TNFRSF9 TNFSF10 TNFSF12 VEGFA

Column: 43018_2023_544_MOESM2_ESM.xlsx-S4-SigMyeloma-Gene_symbol
Genes (410): ABCF1 ABHD10 ACAD9 ACADVL ACAT1 ACO1 ACOT13 ACP1 AHCY AIMP1 AK3 AK6 AKR1A1 ALDH1B1 ALDH1L2 ALDH6A1 ALG2 ALG8 ANAPC7 ANP32A AP2A2 ARCN1 ARF4 ARIH2 ATM ATP13A1 ATP5F1A ATP5F1C ATP5ME ATP5MG ATP5PB ATXN10 BCKDHA BCKDK BPNT2 C8orf33 CALU CANX CAPRIN1 CARD16 CARS1 CD38 CDK5 CDV3 CHCHD4 CHID1 CISD1 CISD2 CKAP4 CLPTM1L CNPY2 COA7 COL6A3 COPB1 COPE COPG1 COPG2 COPS8 COX17 CRAT CSTF2 CTSZ CYC1 CYCS DAD1 DCAF1 DDOST DDRGK1 DDX60 DENR DERL3 DHCR7 DHTKD1 DLG1 DNAJC1 DNAJC10 DNAJC19 DPM3 DUT DYNC1H1 ECH1 ECHS1 ECI1 EEF1G EIF1AY EIF2S2 EIF2S3 EIF3B EIF3C EIF3L EIF4A1 EMC9 ERAP1 ERGIC1 ERLEC1 ERP29 ERP44 ETFA ETFB FAM162A FAM91A1 FARSA FARSB FH FKBP11 FKBP2 FKBP3 FKBP4 FXN G3BP1 GAA GANAB GARS1 GART GFPT1 GID8 GLRX GMPPA GMPS GNG7 GOLGA2 GORASP2 GOT1 GOT2 GRHPR GTF2I GUSB HACL2 HADHA HAGH HAX1 HDLBP HIBADH HINT2 HM13 HMGN3 HMGN4 HMGN5 HNRNPA2B1 HSP90B1 HSPA5 HSPD1 HYOU1 IDH2 IDH3A IDH3G IMMT IMPDH2 INTS14 IRF4 ITGB7 IVD KARS1 KDM3B KRTCAP2 KTN1 LAP3 LMAN1 LMAN2 LMF2 LMNA LONP1 LRPPRC LRRC59 LSM3 LUC7L2 LYPLAL1 LYRM4 MAN2A1 MANF MATR3 MCCC1 MCCC2 MCEE MCFD2 MIX23 MOGS MPDU1 MRPL12 MRPL19 MRPL30 MRPL33 MRPL43 MRPL49 MRPL55 MRPS15 MRPS22 MRPS35 MT-ND4 MTCH2 MTDH MTRES1 MYG1 MZB1 NAAA NADK2 NANS NARS1 NAT10 NAXE NCBP1 NCLN NDUFA10 NDUFA12 NDUFA2 NDUFA5 NDUFA8 NDUFA9 NDUFAB1 NDUFAF2 NDUFB10 NDUFB3 NDUFB6 NDUFB8 NDUFB9 NDUFS1 NDUFS2 NDUFS3 NDUFS4 NDUFV2 NDUFV3 NME1 NME2 NME3 NNT NOLC1 NOP16 NOP2 NOP56 NPM3 NUCLEOLIN NUP88 OAS3 OCIAD1 ORC4 OSBP OSTC OXSM P4HB PABPC4 PAICS PCK2 PDCD11 PDE12 PDHA1 PDHB PDIA4 PDIA6 PDK1 PEBP1 PFDN1 PGRMC2 PHC3 PHGDH PICALM PLD3 PM20D2 PML PNPT1 PPA2 PPT1 PRDX2 PRDX3 PRDX4 PREB PRKCSH PRKD2 PRKRA PRMT1 PSMC6 PSPC1 PTRH2 PURA PYCR2 RAD23A RANBP2 RBM25 RCN1 REXO2 RFC3 RPL10 RPL13 RPL13A RPL14 RPL15 RPL17 RPL18A RPL23A RPL24 RPL26 RPL28 RPL29 RPL30 RPL31 RPL32 RPL35 RPL37A RPL38 RPL4 RPLP2 RPN1 RPN2 RPS11 RPS13 RPS15 RPS16 RPS2 RPS23 RPS27L RPS3 RPS5 RPS6 RPS7 RPS9 RPSA RRBP1 RTCB RTRAF SARS2 SCARB2 SCRN1 SDC1 SDF2L1 SDHB SEC11A SEC11C SEC13 SEC22B SEC23B SEC24A SEC24C SEC31A SEC61A1 SEC61B SET SF3B1 SF3B5 SLC1A5 SLC25A1 SLC25A12 SLC25A3 SLC25A4 SLC25A6 SLC35B2 SMIM20 SND1 SORD SPCS1 SPCS2 SPCS3 SRM SRP19 SRP54 SRP68 SRPRB SSB SSBP1 SSR1 SSR3 STT3A STT3B SUB1 SUCLG2 SUPT6H SURF4 SVIP TBL2 TECR THOP1 TIMM44 TKFC TM9SF4 TMED10 TMED2 TMED5 TMED9 TMEM205 TMEM258 TMT1A TMX2 TOMM22 TOMM70 TOP1 TP53BP1 TPD52 TRMT10C TRNT1 TSFM TUFM TWF1 TXN TXNDC15 TXNDC17 TXNDC5 TXNRD1 UBA3 UBE2J1 UBE2Q1 UBE3A UBXN4 UFM1 UQCRC1 UQCRC2 UQCRH USO1 VDAC1 VDAC2 YIPF5 ZNF622 ZNF830

Column: 43018_2023_544_MOESM2_ESM.xlsx-S4-SigSmallPlasmaMarkerPositive-Gene_symbol
Genes (317): AAMP ABCC1 ABRACL ACTBL2 ACTC1 ACTG1 ACTN1 ACTN4 ACTR2 ACTR3 ADSS2 AFG2A ALDH4A1 ALDOC ALOX5AP ANKRD44 ANO6 ANXA1 ANXA11 AP1S2 APMAP APOBEC3G APOE ARAP1 ARG1 ARHGAP1 ARHGAP17 ARHGAP35 ARHGAP45 ARHGDIB ARHGEF1 ARL1 ARL8B ARPC1B ARPC2 ARPC4 ARPC5 ARRB1 ASCC3 ASS1 ATP11B ATP6V0D1 BIN2 BNIP1 BOD1L1 BORCS8 BPI BRCC3 BTK C2orf69 CALCOCO1 CAP1 CAPNS1 CAPZA1 CAPZA2 CAPZB CCDC88A CCNY CD37 CD9 CENPE CFL1 CHIT1 CKAP5 CLASP2 CLEC12A CLIC1 CNN2 CNOT6L CNST COMMD3 COQ5 CORO1A COTL1 CPNE1 CRKL CRNKL1 CTSA CYFIP2 CYTH1 DBNL DCPH1 DCTD DEF6 DEK DGKA DIAPH1 DNAJC13 DNAJC21 DOCK10 DSG1 EFHD2 EHD1 EHD3 EML3 EPX ESYT2 EXOC5 EXOSC1 F11R F13B FAM107B FCER1G FERMT3 FGA FGD3 FHL1 FLNA FLNB FLOT1 FYCO1 G6PD GBP2 GLIPR2 GMFB GMFG GNA13 GNAI2 GNB1 GNB2 GPALPP1 GPD2 GRK2 GSK3B GSN GZMA GZMK HCK HK1 HPRT1 HSCB HTATSF1 IGHMBP2 ILK INPP5D IQGAP2 IRF5 ITGA2 ITGAM ITGB1 ITGB2 ITIH2 KCNAB2 KIAA0513 LASP1 LAT2 LCP1 LIMD1 LIMD2 LRRFIP1 LRRFIP2 LSP1 MAPK1 MAPK14 MAPKAPK2 MAPRE2 MED1 MOB1A MOB4 MPHOSPH10 MPO MSN MTPN MTX2 MYH10 MYH14 MYH9 MYL12B MYL6 NAA25 NCK2 NECAP2 NIBAN1 NLRX1 NMI NR2C2AP NRBP1 OGA OPA1 OPA3 ORM2 OSTF1 PARVG PBDC1 PCF11 PCMT1 PDCD10 PDE5A PDLIM1 PEX11B PFKP PFN1 PGLS PGM2 PIK3R1 PKN1 PLEK PLEKHF2 PLS1 PLS3 PNN PNP POLR1C PPBP PPP3R1 PREX1 PRKCA PRKCB PRUNE1 PSTPIP1 PTPN6 PTPRC PTPRJ PXN PYCARD PYGL RAB27A RAB27B RAB31 RAB33B RAB5C RAB8B RAC1 RAC2 RAP1B RASAL3 RASGRP2 RGCC RGS10 RHOG RP2 RPIA RPS6KA5 RRM2B RSU1 S100A4 S100A6 SAA4 SCRN3 SEH1L SEPTIN1 SEPTIN6 SERINC1 SERPINB1 SERPINB8 SFSWAP SFT2D3 SH3BGRL SH3GLB1 SHPK SKAP2 SLC27A1 SLC4A1 SNX3 SPN STAMBP STAT5A STAT5B STING1 STK26 STK39 STXBP2 STXBP3 SYNRG SYPL1 SYTL1 TAF6 TAGLN2 TAOK3 TATDN3 TBK1 TERF2 TGFB1 THEMIS2 TIGAR TLE5 TLK2 TLN1 TMOD3 TMSB10 TMSB4X TMX4 TNPO2 TOM1 TPM1 TPM3 TPM4 TRABD TRAPPC12 TRIP12 TUBB1 TWF2 UBA7 UGP2 UNC13D UPP1 UROS UTP20 VAMP4 VCL VPS25 VPS26B VPS4B VRK1 VWF WAS WBP2 WDR1 WDR37 YES1 YKT6 YWHAH YWHAZ ZAP70 ZNF593 ZYX ZZEF1

Column: 43018_2023_544_MOESM2_ESM.xlsx-S7-DrugAssociatedProts-Gene_Symbol
Genes (330): AAMDC ABHD16A ABRAXAS2 ACADSB ACSL1 ACTG1 ADAM10 AKAP8 ALB ALDH2 ALPL AMBP ANKRD13A ANKRD22 ANXA2 ANXA6 APOO ARHGAP1 ARHGEF7 ARID3A ARMC6 ARPC5L ASS1 ASXL2 ATG12 ATG3 ATM ATP6V1E1 ATP6V1G1 AZU1 BAX BCL2 BECN1 BIRC6 BNIP3L BRD9 BTAF1 BTF3L4 C19orf33 CAST CBX7 CD53 CDC5L CDK12 CELF1 CEP131 CGGBP1 CHD8 CHMP4A CHMP4B CHUK CLC CNOT10 CNP CNPY2 CNRIP1 COG4 COL6A1 COMMD5 COQ6 CSNK2A1 DBI DCTN3 DDAH1 DDX19A DENND10 DEPTOR DHRS7B DHX29 DNAAF10 DOCK10 DOK1 DUS3L ECHDC1 EDC3 EEF1B2 EGLN1 EIF2AK4 EIF2B1 EIF3D EIF3I EIF4A1 EIF4B EIF4E2 ENOPH1 ENSA EPB41L2 ESYT2 EXOSC2 FBP2 FCSK FIS1 FITM2 FKBP7 FOXK1 FSCN1 G3BP2 GCDH GEMIN5 GHITM GP6 GPATCH8 GPR108 GSDMD GSTM1 GTF2I GXYLT1 H1-0 H1-5 H2AX HCLS1 HIP1R HK1 HLA-DMA HLA-DRB5 HMBS HNMT HNRNPA3 HNRNPD HNRNPR HOPX HPR HRG HSBP1 HSD17B11 HSPA5 HVCN1 IDH3A IFITM2 IGLL5 IMP4 IPO11 IRF2BP1 ISG15 ISY1 ITGA2B ITGA6 ITGB2 JCHAIN KIF21A KRR1 KYAT3 LCP1 LDHB LEMD2 LIG4 LPIN1 LPXN LRRC14 LRWD1 LSM7 LYPLAL1 MACO1 MACROD1 MALT1 MAP2K3 MCM5 MEMO1 MFSD1 MGME1 MGST2 MINDY1 MIS12 MRPL46 MRPL48 MRPL58 MRTO4 MS4A3 MT-ND2 MT-ND4 MTFMT MTMR3 MTX2 MVB12A MYL12A MYO1E NAA20 NAP1L4 NARS1 NCOR2 NEDD8 NEXN NFU1 NOP16 NPLOC4 NSMCE2 NT5DC1 NUCLEOLIN NUDT19 NUFIP2 OASL OGFOD3 OXCT1 PAAF1 PACS1 PAK2 PBXIP1 PCF11 PFAS PFDN2 PGM2L1 PGM3 PHF8 PI4KA PIH1D1 PILRA PIP4P2 PITPNC1 PLBD1 PMVK POGLUT1 POLA1 POTEJ PPA1 PPP1R18 PPP2R1A PRKAA1 PRKAB1 PRKCB PRKCQ PRKRA PROS1 PSMB10 PSMB4 PSMB8 PSMC6 PSMD8 PTER PTGR2 PTGS1 PTK2B PTPN23 PXK QSOX2 RAB31 RAB38 RAB4A RAB8A RAD50 RAP2A RARRES2 RBBP6 RBM28 RBM3 RBP7 RFX5 RGCC RHOG RIC8A RNASEH2B RO60 RPL19 RPL22 RPS10 RPS21 RPS24 RPS6 RPS7 SAAL1 SAMM50 SAP30 SEPHS1 SERBP1 SERPINA1 SERPINB2 SERPINC1 SGPL1 SHPK SLC16A7 SLC25A4 SLC35B3 SLC3A2 SLC44A1 SNRPA SNX8 SPEN SPTB SSR2 ST13 STAT5A STIP1 STRAP STS STX3 SUGP2 SUMO4 SYF2 SYMPK SYNM TAF6 TAF7 TBCD TERF2IP TF THYN1 TIGAR TMCO1 TMEM65 TMLHE TMPO TP53RK TRAP1 TRAPPC2L TRIM28 TRIP12 TRPV2 TSLIG2 TSPAN9 TTLL12 TUBB4A UBAC1 UBE2M USP14 USP24 VAC14 VIPAS39 VMA21 VPS39 VPS45 VTN WBP11 WDR81 XRCC5 XRN1 YIF1A YIPF3 YTHDF3 ZC3H7B ZGPAT ZMYND11
